Gene lists read by software from the paper's tables and supplementary files (Rummagene). Names were converted to human gene symbols, whatever the organism studied; row order is not kept.

Genes (21): KRT18, GRPEL1, GOLM2, CXCL8, S100P, THBS2, ITGAV, MMP7, CDHR2, GGT1, NT5E, BST2, CDCP1, KRT19, HPGDS, PCOLCE, PLTP, PTX3, PLA2G1B, MUC16, KITLG
Column: v1.xml-Table_2-Biomarkers

Paper: PMC13295322
